Source: Rummagene, which extracts columns of genes from supplementary tables. Genes are given as human symbols even where the study used another organism, and not in the table's order.

Genes (2148): AAMP AAR2 AATF ABCB10 ABCE1 ABCF1 ABCF2 ABHD11 ABHD5 ABL2 ABRAXAS2 ABT1 ACAP3 ACAT2 ACIN1 ACOT9 ACP1 ACTG1 ACTR3C ACTR5 ACTR8 ADAMTS1 ADAMTS17 ADAT3 ADCK5 ADI1 ADISSP ADM ADNP2 ADPGK ADPRS ADSL AEBP2 AEN AGAP6 AGBL3 AGFG1 AGFG2 AGK AGPAT5 AGPS AHCTF1 AHCY AIFM2 AIMP2 AIRIM AJUBA AK2 AK6 AKAP1 AKAP5 AKAP8 AKT1S1 AKT2 ALDH16A1 ALG1 ALG11 ALG2 ALG5 ALKBH1 AMMECR1L AMOTL2 ANAPC1 ANAPC2 ANAPC4 ANAPC7 ANGEL2 ANKRD13A ANKRD13C ANKRD16 ANKRD17 ANKRD18A ANO2 ANXA1 ANXA8L1 AP1M1 AP1M2 AP2S1 AP3S1 AP4M1 AP5B1 APC APC2 APEX1 APEX2 APLN APMAP APRT AQP3 ARFGAP2 ARGLU1 ARHGAP17 ARHGDIA ARHGDIB ARHGEF18 ARL16 ARL4A ARMC6 ARMC8 ARPC4 ARPC5L ARPP19 ARSB ASAH2B ASB6 ASCC1 ASH2L ASNSD1 ASPSCR1 ASXL1 ATAD3A ATAD3B ATF1 ATG3 ATG4D ATIC ATL2 ATOH8 ATP1A3 ATP1B1 ATP1B3 ATP2A2 ATP5F1A ATP5F1B ATP5F1C ATP5MC1 ATP5MC3 ATP5MF ATP5PB ATP6V0A2 ATP6V0E1 ATP6V0E2 ATP6V1B2 ATP6V1G1 ATPAF2 ATXN2L ATXN7L2 AUP1 AURKAIP1 AVEN B3GALNT1 B3GALT6 BAG1 BAG2 BAIAP2 BAX BCAP29 BCAS2 BCCIP BCKDK BCL2 BCL2L12 BCL7B BCL7C BCLAF1 BCLAF1P2 BCS1L BDH1 BEND3 BEST3 BLCAP BLOC1S2 BLTP2 BLTP3B BMP2K BMPR1B BOD1 BOP1 BORCS7 BORCS8 BPNT1 BRAP BRAT1 BRCC3 BRI3BP BRMS1 BRMS1L BRSK2 BTBD1 BTBD6 BTBD7 BTF3 BUB3 BYSL BZW1 C12orf43 C15orf40 C19orf25 C19orf53 C1QBP C1orf122 C1orf174 C1orf198 C21orf91 C2CD3 C2orf92 C8orf58 C9orf40 CACTIN CACYBP CAD CAMSAP1 CAMSAP2 CAND1 CAPN2 CAPNS1 CAPRIN1 CAPZA1 CAPZA2 CARD9 CARNMT1 CARS2 CASKIN2 CASP3 CAV1 CAVIN1 CAVIN3 CBX2 CBX3 CC2D1B CCAR2 CCDC134 CCDC171 CCDC47 CCDC59 CCDC71 CCDC85C CCDC86 CCNB1 CCND1 CCNL1 CCNQ CCNT2 CCNY CCNYL1 CCP110 CCRL2 CCT2 CCT3 CCT4 CCT5 CCT6A CCT7 CD320 CDC123 CDC20 CDC23 CDC37 CDC42 CDC7 CDC73 CDCA3 CDCA5 CDCA7 CDK12 CDK4 CDK5RAP1 CDK9 CDV3 CEBPZ CENPA CENPK CENPM CENPP CENPT CENPV CENPX CEP131 CEP135 CEP83 CERS2 CFAP251 CFL2 CGRRF1 CHAC2 CHAMP1 CHCHD3 CHCHD4 CHCHD7 CHD1 CHD1L CHERP CHIC1 CHIC2 CHKA CHMP6 CHRAC1 CHST10 CHST12 CHST3 CHTF18 CHUK CIAO3 CINP CIPC CISD2 CITED2 CKS1B CLCN4 CLP1 CLPTM1 CLTB CLUH CMSS1 CNBP CNDP2 CNIH1 CNNM3 CNOT3 CNOT9 CNTF CNTROB COA7 COMMD2 COMMD9 COPS2 COPS3 COPS9 COQ10A COQ4 CORO1C COX11 COX15 CPSF4 CPSF7 CPTP CRCP CREB3 CREBBP CRK CRKL CRLS1 CRPPA CRTC1 CS CSDE1 CSE1L CSK CSKMT CSNK2B CSTF2 CTBP1 CTDP1 CTNNAL1 CTNS CTPS1 CTU2 CUL1 CUL3 CUL4A CWF19L1 CXCR4 CXXC1 CYB5D2 CYC1 CYCS CYP20A1 CYREN CYRIB DAGLB DAP3 DARS2 DAXX DBF4 DBN1 DBNL DCAF15 DCLRE1A DCTD DCTN4 DCTPP1 DCUN1D2 DCXR DDAH1 DDI2 DDN DDX1 DDX11 DDX18 DDX21 DDX23 DDX24 DDX27 DDX31 DDX39A DDX41 DDX49 DDX51 DDX52 DDX54 DDX55 DDX56 DDX6 DEGS1 DEK DELE1 DENR DEPDC5 DERL2 DESI2 DFFA DGKZ DHCR24 DHDDS DHFR DHX15 DHX30 DHX33 DHX34 DHX36 DHX37 DHX8 DHX9 DIAPH1 DIAPH3 DIMT1 DIPK1B DIS3 DIS3L DKC1 DLL4 DLST DMAC2 DMAC2L DMAP1 DMXL1 DNAAF10 DNAAF5 DNAJB12 DNAJC11 DNAJC13 DNAJC2 DNAJC7 DNAJC8 DNMT1 DNMT3B DNTTIP2 DOHH DOLK DOLPP1 DOT1L DPF1 DPH2 DPH7 DPM1 DPY19L3 DR1 DRC8 DRG1 DRGX DST DTD2 DTYMK DUS1L DUS3L DUSP11 DUSP12 DUSP14 DUSP3 DUT DVL2 DYNC1LI1 DYNC2I2 DYRK1A DYRK3 DZIP1L E2F6 E2F8 EBAG9 EBNA1BP2 ECHDC1 ECHS1 EDN1 EDRF1 EED EEF1AKMT1 EEF1E1 EEF2KMT EFTUD2 EGLN1 EHD1 EIF1AD EIF1AX EIF2B1 EIF2B2 EIF2B4 EIF2B5 EIF2S1 EIF3B EIF3D EIF3J EIF3K EIF4A1 EIF4A3 EIF4E EIF4G1 EIF4G2 EIF5A EIF5AL1 EIF6 ELAC2 ELAVL1 ELOA ELOC ELOF1 ELOVL1 ELP1 ELP5 ELP6 EMC3 EMC7 EMD EME2 EMG1 EMILIN1 EMP3 ENOPH1 ENSA ENTPD7 ENTR1 EPC1 EPHB2 EPN1 EPOP EPS8L2 ERAL1 ERCC1 ERCC6L ERCC6L2 ERH ERLIN1 ERVK3-1 ESS2 ETF1 ETS2 EVI2A EVI2B EXOC7 EXOG EXOSC1 EXOSC10 EXOSC2 EXOSC3 EXOSC4 EXOSC5 EXOSC8 EXOSC9 EZH2 EZR F3 FAAP100 FAAP24 FAF2 FAHD1 FAIM FAM110B FAM111A FAM111B FAM120A FAM120AOS FAM124A FAM133B FAM149B1 FAM174C FAM204A FAM32A FAM81A FANCE FANCG FANCM FARSA FARSB FASTK FASTKD3 FASTKD4 FASTKD5 FBL FBRSL1 FBXL14 FBXL18 FBXL3 FBXL6 FBXL7 FBXO21 FBXO28 FBXO33 FBXW5 FCHO2 FEN1 FERRY3 FGF22 FH FKBP3 FKBP5 FLCN FLG FLII FLNA FLNC FN3KRP FNBP1 FNIP1 FNIP2 FOXD4 FPGS FRMD8 FRS2 FST FTL FTSJ1 FTSJ3 FUBP3 FUNDC1 FXN G3BP2 GABPB1 GADD45GIP1 GAMT GAPDH GAR1 GAS2L3 GATAD2A GCLC GCSH GDI2 GEMIN4 GEMIN5 GEMIN7 GFM1 GFUS GGA2 GGCT GID8 GJB3 GLA GLMN GLOD4 GLRX2 GLRX3 GLYR1 GMEB1 GMEB2 GMPS GNA11 GNAI3 GNG12 GNG5 GNL3L GNPDA1 GNPNAT1 GOLGA1 GOSR1 GOSR2 GPAM GPANK1 GPATCH1 GPATCH3 GPATCH4 GPBP1L1 GPHN GPN1 GPS1 GRB2 GRK4 GRSF1 GRWD1 GSK3B GSPT1 GSTCD GTF2A1 GTF2A2 GTF2F1 GTF2H1 GTF3A GTF3C1 GTF3C5 GTF3C6 GTPBP10 GTPBP3 GTPBP4 GTPBP6 GTPBP8 GTSE1 GUCD1 GUF1 GZF1 H1-4 H2AC11 H2AC12 H2AC13 H2AC20 H2AC4 H2AC6 H2AX H2BC11 H2BC12 H2BC13 H2BC14 H2BC17 H2BC18 H2BC21 H2BC3 H2BC5 H3C1 H3C3 H4C3 H4C9 HACD1 HACD2 HACL1 HACL2 HARS1 HASPIN HAT1 HAUS1 HAUS2 HAUS6 HCCS HCFC1 HDAC3 HDGF HEATR1 HGS HIC2 HINT1 HIRA HKDC1 HM13 HMCES HMGB1 HMGCR HMGN1 HNRNPA0 HNRNPA1 HNRNPA2B1 HNRNPAB HNRNPC HNRNPD HNRNPDL HNRNPF HNRNPH1 HNRNPH3 HNRNPK HNRNPL HNRNPR HNRNPU HPRT1 HRAS HSCB HSD17B10 HSF2BP HSP90AB1 HSPA14 HSPA9 HSPB8 HSPBP1 HSPD1 HSPE1 HTR2C HYCC1 ICMT ID3 IDE IDH3A IDH3B IDH3G IFNAR1 IFRD1 IFRD2 IKBIP IKZF5 IL11 IL1RAPL1 IL6R ILF2 ILF3 ILKAP IMP3 IMP4 IMPDH2 ING2 ING3 ING5 INTS15 INTS5 INTS7 IPO11 IPO13 IPO4 IPO5 IPO9 IRAK1 IRS2 ISG20L2 ITFG2 ITGB1BP1 ITPA IVD JADE1 JAGN1 JAM3 JMJD4 JPT1 JPT2 KANSL1 KANSL2 KAT2A KCNQ3 KCNQ5 KCTD10 KCTD5 KCTD7 KDM1A KDM4D KDM8 KEAP1 KHDC1 KHDRBS1 KHSRP KIAA0586 KIAA1586 KIDINS220 KIF18A KIF23 KIF5B KIFBP KIRREL1 KITLG KLC1 KLF16 KLF5 KLHL11 KLHL15 KLHL18 KLHL23 KLHL26 KLHL29 KLHL4 KNOP1 KNSTRN KPNA3 KPNA4 KPNB1 KRI1 KTI12 L2HGDH L3MBTL4 LAMA1 LANCL2 LARP1 LARS2 LASP1 LATS1 LATS2 LBR LCLAT1 LDHA LDHB LDLRAP1 LEMD3 LEPROT LETM1 LIAS LIG4 LILRB3 LIMK2 LIN52 LIN7C LIN9 LLPH LMF2 LMNB1 LMNB2 LRCH4 LRFN4 LRPPRC LRR1 LRRC20 LRRC45 LRRC47 LRRC57 LRRC61 LRRC8B LSG1 LSM1 LSM3 LSM7 LTO1 LTV1 LUC7L LYAR LYPLA1 LYRM2 LZIC M6PR MAD1L1 MAD2L1BP MAEA MAGOH MAGOHB MAIP1 MAK16 MANBAL MANEAL MAP2K2 MAP3K2 MAP3K6 MAP7D1 MAP7D3 MAPDA MAPK1 MAPK1IP1L MAPK8 MAPRE1 MARCHF7 MARS2 MASP2 MAX MAZ MBD2 MBLAC2 MCAT MCIDAS MCM5 MCM6 MCM9 MCOLN1 MCRS1 MCTP1 MCUR1 MEA1 MED1 MED15 MED16 MED26 MED28 MED6 MEIS2 MELK MERTK MESD METAP1 METAP1D METAP2 METTL1 METTL13 METTL17 MEX3D MFAP3 MFHAS1 MFN2 MFSD2A MGAT2 MGAT5B MGME1 MIEF1 MIEF2 MIS12 MIS18A MIS18BP1 MITF MIX23 MKI67 MKRN2 MLH1 MLLT1 MLST8 MMACHC MMADHC MOB4 MOCS2 MOCS3 MON1A MORN1 MOSPD1 MPC1 MPDU1 MPHOSPH10 MPV17L2 MRM1 MRM2 MRM3 MRPL1 MRPL12 MRPL14 MRPL15 MRPL18 MRPL20 MRPL21 MRPL22 MRPL27 MRPL28 MRPL3 MRPL32 MRPL36 MRPL37 MRPL39 MRPL4 MRPL40 MRPL44 MRPL45 MRPL46 MRPL47 MRPL49 MRPL51 MRPL57 MRPL58 MRPL9 MRPS11 MRPS12 MRPS15 MRPS16 MRPS17 MRPS18A MRPS18B MRPS18C MRPS2 MRPS21 MRPS25 MRPS27 MRPS34 MRPS35 MRPS6 MRPS7 MRPS9 MRTFA MRTO4 MSANTD3 MSRB1 MT-ATP6 MT-ATP8 MT-CO3 MT-CYB MT-ND1 MT-ND2 MT-ND3 MT1E MTA1 MTA2 MTCH1 MTCL1 MTERF1 MTERF4 MTG2 MTHFD1 MTMR1 MTMR6 MTMR9 MTNAP1 MTOR MTPAP MTR MTRF1L MTRFR MTX3 MUL1 MVK MYBBP1A MYEOV MYO19 MYO7B NAA10 NAA15 NAA16 NAA20 NAA35 NAA40 NAA50 NACA NACC1 NACC2 NADK NAGK NAGPA NANS NAT1 NAT10 NCAPD2 NCAPG NCAPG2 NCAPH2 NCLN NCOA4 NDC1 NDOR1 NDST1 NDUFA11 NDUFA12 NDUFA6 NDUFAB1 NDUFAF4 NDUFAF5 NDUFAF8 NDUFB10 NDUFB9 NDUFS1 NDUFS3 NDUFV3 NEDD4 NELFB NELFCD NEXN NFRKB NFXL1 NFYA NFYB NFYC NGDN NHP2 NIFK NIPA2 NKRF NKX3-1 NLE1 NME1 NME6 NMT1 NOC2L NOC4L NOCT NOL10 NOL11 NOL6 NOL7 NOL8 NOL9 NOLC1 NOP10 NOP14 NOP16 NOP2 NOP56 NOP58 NOPCHAP1 NOSIP NPM1 NPRL3 NR2C2AP NR2F2 NRAS NRF1 NRK NSDHL NSF NSFL1C NSMF NSUN2 NSUN4 NSUN5 NT5C3A NT5C3B NT5DC2 NUBP2 NUCLEOLIN NUDC NUDT15 NUDT19 NUP133 NUP153 NUP188 NUP205 NUP42 NUP43 NUP50 NUP54 NUP88 NUP98 NUS1 NXF1 NXT1 OCIAD1 ODC1 OGG1 OIP5 ORC4 ORMDL1 OSBPL11 OSER1 OSTC OTUD3 OXNAD1 P2RY11 PA2G4 PABPC1 PABPC4 PABPN1 PAF1 PAFAH1B1 PAFAH1B3 PAICS PAK1IP1 PALB2 PARD6B PARP1 PATZ1 PAXIP1 PAXX PBDC1 PCBD2 PCBP1 PCGF6 PCID2 PCLAF PCMT1 PCNT PCNX3 PCNX4 PDCD2 PDCD5 PDCL3 PDE3B PDGFC PDLIM2 PDS5A PDS5B PDSS1 PEA15 PEPD PES1 PEX10 PEX26 PEX3 PFAS PFN1 PGAM1 PGAM5 PGGT1B PGM2 PGP PGRMC1 PHACTR4 PHAX PHB1 PHB2 PHF14 PHF5A PHKG2 PHRF1 PHTF2 PI4K2A PIAS4 PIGG PIGL PIGW PIMREG PIN1 PINX1 PIP5K1A PISD PITHD1 PITPNB PKIG PKP2 PKP4 PLAA PLCD3 PLCD4 PLCG1 PLD6 PLEKHA6 PLEKHB2 PLEKHG4 PLEKHJ1 PLEKHM2 PLK1 PLK2 PLP2 PLRG1 PM20D2 PMF1 PMPCA PNKP PNO1 PNPT1 POGK POGLUT1 POLA2 POLD1 POLD2 POLD3 POLDIP2 POLDIP3 POLE2 POLE4 POLH POLR1B POLR1C POLR1E POLR1F POLR1G POLR2A POLR2B POLR2D POLR2L POLR3B POLR3C POLR3F POLR3K POM121 POMP POMT2 POP4 POP5 POP7 POR PPAN PPAT PPFIA1 PPIA PPIF PPIL1 PPIL2 PPIP5K2 PPM1F PPM1G PPP1R12C PPP1R15A PPP1R3E PPP1R8 PPP2CA PPP2R1A PPP2R3C PPP3R1 PPP4R3A PPP5C PPP6C PPP6R1 PPRC1 PPT2 PPWD1 PQBP1 PRADC1 PRCC PRDM4 PRDX1 PRDX3 PRDX6 PREB PRELID1 PRELID3A PRIM1 PRIM2 PRKAG2 PRKAR1B PRKAR2A PRMT1 PRMT5 PROSER1 PROSER3 PRPF19 PRPF3 PRPF31 PRPF4 PRPF40A PRPS1 PRPSAP1 PRPSAP2 PRR11 PRR16 PRR19 PRR22 PRRC2A PRRC2C PRTFDC1 PRXL2B PSMA3 PSMA4 PSMA7 PSMB1 PSMB3 PSMB4 PSMB5 PSMB7 PSMC1 PSMC2 PSMC3 PSMC4 PSMC5 PSMC6 PSMD1 PSMD11 PSMD12 PSMD2 PSMD3 PSMD4 PSMD5 PSMD8 PSMD9 PSME3 PSMG1 PSMG3 PSPC1 PSRC1 PSTK PTBP1 PTCD1 PTGES2 PTGR3 PTMA PTMS PTP4A1 PTPN1 PTPN11 PTPN2 PTPN23 PTRHD1 PUM3 PUS1 PUS7 PUS7L PUSL1 PWP1 PXMP2 PYGO2 PYM1 QDPR QRSL1 QTRT1 QTRT2 R3HCC1 RAB11FIP2 RAB15 RAB23 RAB30 RAB33B RAB5IF RAB8A RABEP1 RABEP2 RABEPK RABIF RAC1 RAD18 RAD23B RAD51AP1 RAE1 RAF1 RAMAC RAN RANBP1 RANBP2 RANBP3 RANBP9 RAPGEF1 RARS1 RASAL2 RASL11A RAVER1 RB1 RBBP7 RBFA RBM10 RBM14 RBM15 RBM15B RBM17 RBM19 RBM22 RBM28 RBM42 RBM4B RBM8A RBMS1 RBX1 RC3H1 RCBTB2 RCC1L RCC2 RCE1 RCL1 RELT REPIN1 REPS1 RER1 REXO1 REXO4 RFC2 RFC3 RFXANK RFXAP RHNO1 RHOT2 RHPN2 RIC8A RIMS2 RING1 RIOK1 RIOX1 RITA1 RLIG1 RMDN3 RNASEH1 RNASEH2C RND3 RNF115 RNF121 RNF126 RNF138 RNF144B RNF185 RNF20 RNF25 RNF31 RNF4 RNF6 RNPS1 RP9 RPAP3 RPF2 RPL14 RPL15 RPL18 RPL24 RPL26L1 RPL28 RPL32 RPL35 RPL38 RPL41 RPL6 RPL7A RPL7L1 RPP30 RPP40 RPS10 RPS15 RPS19BP1 RPS2 RPS21 RPS26 RPS6KA4 RPS6KB1 RPS9 RPTOR RRAGC RRM1 RRM2 RRP1 RRP12 RRP15 RRP1B RRP7A RRP9 RRS1 RSL1D1 RSU1 RTCB RUSC1 RUVBL2 RYR3 SAC3D1 SACS SAE1 SAFB SAFB2 SAMHD1 SAMM50 SAP30 SAP30BP SAPCD2 SART3 SBDS SBNO1 SC5D SCAF4 SCCPDH SCFD1 SCO1 SCO2 SCRIB SDAD1 SDC1 SDC2 SDHAF2 SEC13 SEC23IP SEC61A1 SEH1L SELENOF SELENOI SENP3 SEPTIN11 SEPTIN7 SERBP1 SET SETD9 SETMAR SF1 SF3A1 SF3A3 SF3B5 SFXN1 SFXN2 SGF29 SGMS1 SGMS2 SGO1 SGTA SH2D4A SH2D5 SH3GL1 SHLD2 SHLD3 SHQ1 SIGMAR1 SIRT1 SIX2 SKA1 SKA2 SKI SKIC8 SLC10A3 SLC12A2 SLC25A11 SLC25A13 SLC25A16 SLC25A17 SLC25A19 SLC25A24 SLC25A25 SLC25A28 SLC25A3 SLC25A32 SLC25A33 SLC25A4 SLC25A44 SLC25A5 SLC25A51 SLC26A1 SLC26A11 SLC29A1 SLC29A3 SLC2A6 SLC2A8 SLC30A6 SLC35A4 SLC35G1 SLC35H1 SLC36A1 SLC38A12 SLC38A2 SLC39A14 SLC39A3 SLC39A9 SLC3A2 SLC43A3 SLC45A3 SLC5A6 SLC61A1 SLC7A1 SLC7A5 SLC9A1 SLC9A6 SLFN12 SLIRP SLIT2 SLX9 SMARCA4 SMARCB1 SMC2 SMC3 SMG7 SMG8 SMIM10L1 SMIM12 SMIM13 SMIM15 SMPD4 SMYD2 SMYD5 SNAP47 SNAPC1 SNAPC4 SNRNP200 SNRNP25 SNRNP40 SNRNP48 SNRNP70 SNRPA1 SNRPB SNRPC SNRPD1 SNRPD3 SNRPF SNRPG SNU13 SNX12 SNX5 SNX8 SOAT1 SOCS2 SOCS3 SORD SP140 SP140L SP2 SP3 SPAG5 SPATA13 SPC24 SPDL1 SPEN SPOUT1 SPRING1 SPRN SPRTN SPRYD4 SPTBN1 SRBD1 SRCAP SRFBP1 SRM SRP19 SRP68 SRP72 SRPRB SRRM2 SRRT SRSF10 SRSF2 SRSF7 SRSF9 SSNA1 SSRP1 SSU72 ST7 ST7L STAC STAG1 STAM STARD13 STARD7 STAT1 STEEP1 STIM2 STK24 STK35 STK4 STK40 STOML2 STRIP1 STUB1 STX3 STXBP4 SUCLA2 SUGP1 SUMO2 SUMO3 SUPT16H SUPV3L1 SURF2 SURF6 SUV39H1 SUV39H2 SVIP SYDE1 SYDE2 SYNCRIP SYNPO SYS1 SZRD1 TACC3 TACO1 TADA2A TAF15 TAF1B TAF3 TAF5 TAF5L TAF6 TAF6L TAF9 TAGLN TARBP2 TARDBP TASOR2 TATDN2 TAX1BP3 TBC1D10B TBC1D12 TBC1D13 TBC1D22A TBC1D2B TCERG1 TCF3 TCOF1 TCP1 TCTA TDG TDP2 TEAD4 TEDC1 TEDC2 TEFM TELO2 TENT5B TES TET3 TEX10 TEX2 TEX261 TEX30 TFAM TFAP4 TFB2M TFDP1 TFIP11 TFRC THAP6 THBS1 THOC6 THRAP3 TIAL1 TIGAR TIGD2 TIMCC TIMM10 TIMM13 TIMM17A TIMM21 TIMM22 TIMM23 TIMM23B TIMM29 TIMM44 TIMM50 TIMM8A TIPIN TJP1 TJP2 TLCD1 TLCD3A TLN2 TLNRD1 TLR4 TM2D2 TM4SF19 TM9SF1 TMA7 TMCO1 TMCO4 TMEM11 TMEM129 TMEM138 TMEM14B TMEM14C TMEM161B TMEM18 TMEM182 TMEM184A TMEM185B TMEM209 TMEM217 TMEM248 TMEM33 TMEM38B TMEM41A TMEM43 TMEM69 TMEM70 TMEM87A TMEM97 TMPO TMUB2 TMX1 TNPO1 TNPO2 TNPO3 TOMM20 TOMM22 TOMM40 TOMM5 TOPORS TOR3A TOR4A TP53BP2 TP53I3 TP53RK TPD52L2 TPGS1 TPH1 TPM3 TPRN TRAM1 TRAM2 TRAPPC10 TRAPPC6B TRDMT1 TRIAP1 TRIM13 TRIM14 TRIM25 TRIM27 TRIM28 TRIM35 TRIM37 TRIM6 TRIP6 TRMO TRMT1 TRMT10A TRMT10C TRMT2A TRMT2B TRMT6 TRMU TRNAU1AP TRNP1 TRUB2 TSC22D4 TSEN2 TSEN54 TSLIG3A TSN TSPAN6 TSR1 TSR2 TSR3 TSSC4 TTC27 TTF1 TTI1 TTLL12 TTPAL TUBA1B TUBA1C TUBB TUBB2A TUBB3 TUBB4B TUBB6 TUBG1 TUBGCP3 TUBGCP5 TUFT1 TUSC1 TWNK TXLNG TXN TXNDC11 TXNDC17 TXNDC9 TXNL4A TXNRD1 TXNRD2 TYW1 U2SURP UBAC1 UBAP2 UBE2D2 UBE2G1 UBE2G2 UBE2J2 UBE2L3 UBE2M UBE2N UBE2Q1 UBE2S UBE2Z UBE3A UBE3C UBFD1 UBIAD1 UBR3 UBR7 UBTF UBXN11 UBXN2A UBXN8 UCK2 UFC1 UFD1 ULBP3 UNC13D UNC50 UNG UPF3A UQCR11 UQCRFS1 URB1 URB2 URGCP UROS USP12 USP16 USP22 USP36 USP5 USP6NL USP7 UTP11 UTP14A UTP15 UTP20 UTP25 UTP6 UXS1 VAMP7 VARS2 VCP VDAC2 VDAC3 VDR VMA12 VMA21 VOPP1 VPS26A VPS33A VPS4B VTI1A VXN WAC WASHC4 WBP11 WDCP WDR12 WDR18 WDR20 WDR24 WDR3 WDR36 WDR4 WDR43 WDR45B WDR46 WDR5 WDR55 WDR6 WDR73 WDR75 WDR77 WDR90 WIZ WRAP53 WRNIP1 WTIP XPA XPO1 XPO4 XPO5 XPO6 XRCC3 XRCC5 XRCC6 XRN2 XTBD1 YAE1 YARS2 YBX1 YEATS4 YJU2 YKT6 YOD1 YTHDF1 YTHDF2 YTHDF3 YWHAG YWHAH YY1AP1 ZBED3 ZBTB2 ZBTB24 ZBTB39 ZBTB43 ZC3H14 ZC3H15 ZC3HC1 ZCCHC17 ZDHHC12 ZDHHC16 ZFP36L2 ZFP91 ZFYVE16 ZHX1 ZHX3 ZKSCAN2 ZKSCAN5 ZMPSTE24 ZMYM1 ZMYND19 ZNF100 ZNF106 ZNF114 ZNF124 ZNF142 ZNF146 ZNF174 ZNF200 ZNF207 ZNF268 ZNF280C ZNF282 ZNF302 ZNF316 ZNF317 ZNF324B ZNF335 ZNF347 ZNF35 ZNF384 ZNF407 ZNF416 ZNF425 ZNF438 ZNF45 ZNF473 ZNF480 ZNF511 ZNF512B ZNF521 ZNF527 ZNF574 ZNF576 ZNF580 ZNF583 ZNF584 ZNF586 ZNF587B ZNF614 ZNF620 ZNF628 ZNF639 ZNF655 ZNF668 ZNF670 ZNF672 ZNF689 ZNF695 ZNF718 ZNF721 ZNF746 ZNF749 ZNF75A ZNF765 ZNF768 ZNF771 ZNF776 ZNF784 ZNF787 ZNF804A ZNG1A ZNHIT3 ZNHIT6 ZRANB2 ZSCAN12 ZSCAN16 ZSCAN22 ZSCAN5A
Column: Table_5.XLSX-overlap_KO_vs_AKT-KOnotAKT_up
Caption: 4975 DEG genes, including 2216 upregulated and 2759 downregulated genes (Supplementary Figure 4C and **Supplementary Table 5**)  Click here for additional data file

Genes (24): AFAP1 AKAP13 ANKRD17 BAG3 CAD CTPS1 DNMT1 EEF1D EIF4B EIF4EBP1 EIF4EBP2 FOXK1 JUN LARP1 MAP1B NUMA1 PCBP1 PDCD4 RPS6KB1 RSF1 SRRM2 SYMPK TCOF1 UTP18
Column: Table_4.XLSX-Known_sites_UP_DOWN-GENE
Caption: MB231-GPS2KO cells, including known phosphosites on EIF4b, 4E-BP1, S6K, and PRAS40 (Figure 4C and **Supplementary Table 4**)  Click here for additional data file

Genes (1601): AAK1 AATF ABCC4 ABCF1 ABI1 ABI2 ABLIM1 ACAP2 ACIN1 ACLY ACTN1 ACTR10 ADAM9 ADAR ADD1 ADNP ADRB2 ADSL AFAP1 AFAP1L1 AFDN AFF1 AFF4 AFTPH AGAP1 AGGF1 AHCTF1 AHNAK AJUBA AKAP10 AKAP11 AKAP12 AKAP13 AKAP17A AKAP8 AKAP8L AKT1S1 ALKBH5 ALYREF AMFR ANAPC2 ANK2 ANKHD1 ANKLE2 ANKRD11 ANKRD17 ANKRD26 ANKRD31 ANKRD54 ANKZF1 ANLN ANP32B AP3D1 APBB2 APC API5 ARAP3 AREL1 ARFGAP1 ARFGEF2 ARFGEF3 ARFIP1 ARGLU1 ARHGAP11A ARHGAP12 ARHGAP23 ARHGAP29 ARHGAP45 ARHGAP5 ARHGDIA ARHGEF10 ARHGEF11 ARHGEF12 ARHGEF2 ARHGEF28 ARHGEF7 ARID1A ARID4B ARK2N ARL6IP4 ARMCX3 ARNT ARRB1 ASAP1 ASPH ASXL2 ATAD1 ATAD2 ATAD5 ATF7IP ATG2B ATG9A ATM ATN1 ATP2B1 ATP6V0A2 ATRIP ATRX ATXN2 ATXN2L ATXN7L3B AVEN AXIN1 AXL BABAM1 BACC1 BAD BAG2 BAG3 BAG4 BAG6 BAIAP2 BANF1 BAP1 BARD1 BATF3 BAZ1A BAZ1B BAZ2A BBLN BCAR1 BCAR3 BCCIP BCL2L12 BCLAF1 BCLAF3 BCR BICD2 BIN1 BIVM-ERCC5 BLOC1S3 BLTP3A BMP2K BNIP3 BOD1L1 BOP1 BRAF BRD1 BRD2 BRD3 BRD8 BRD9 BRIP1 BRPF1 BRPF3 BTF3 BUB1B BUD13 BYSL BZW1 BZW2 C17orf75 C19orf33 C19orf47 C1orf226 C1orf35 C2CD2L C2CD3 C2CD5 C9orf78 CAAP1 CACTIN CAD CALD1 CAMKK1 CAMSAP2 CANX CAP1 CAP2 CARD11 CARHSP1 CARMIL1 CASC3 CASK CASKIN2 CASP7 CAST CAVIN1 CAVIN2 CAVIN3 CBX1 CBX3 CBX4 CBX8 CC2D1A CCDC12 CCDC137 CCDC25 CCDC43 CCDC6 CCDC8 CCDC82 CCDC86 CCDC88A CCDC9B CCL28 CCNK CCNL1 CD276 CD2AP CD2BP2 CDC20 CDC23 CDC26 CDC27 CDC42BPB CDC42EP4 CDC6 CDCA5 CDCA7L CDK1 CDK11A CDK11B CDK12 CDK13 CDK17 CDK5RAP2 CDK7 CDK9 CDKN1A CDS2 CDT1 CDYL CEBPZ CENPA CENPC CENPF CEP131 CEP135 CEP170 CEP43 CEP55 CEP89 CHAF1A CHAF1B CHAMP1 CHD1 CHD3 CHD4 CHD8 CHD9 CHERP CHMP2B CHMP3 CHRAC1 CHTF18 CIBAR1 CIRBP CIRSR CIT CIZ1 CLASP1 CLASP2 CLASRP CLCC1 CLEC16A CLIC6 CLINT1 CLIP1 CLK3 CLN3 CLN6 CLNS1A CLSPN CLUH CNOT12 CNOT2 CNOT3 COIL COMMD3-BMI1 COPB2 COPS3 CORO7 COTL1 CPD CPSF7 CREBZF CRKL CRNKL1 CRTC2 CSDE1 CSNK1E CSNK2B CSRP1 CSTF3 CTDSPL2 CTNNA1 CTNND1 CTPS1 CTR9 CTTN CTTNBP2NL CUL4B CWC22 CWC25 CXXC1 CXorf38 DAG1 DAP DAXX DBF4 DBN1 DBNL DBR1 DCAF6 DCAF8 DCBLD2 DCP1A DCP1B DCP2 DDA1 DDX10 DDX18 DDX20 DDX21 DDX23 DDX24 DDX27 DDX3X DDX41 DDX42 DDX46 DDX47 DDX5 DDX51 DDX54 DDX55 DEF6 DEK DENND1A DENND4A DFFA DGCR8 DHX16 DHX29 DHX34 DHX57 DIAPH1 DIAPH3 DIDO1 DIS3L2 DISP2 DKC1 DLG1 DLGAP4 DMTN DNAJB1 DNAJB14 DNAJB6 DNAJC1 DNAJC17 DNAJC21 DNM1 DNM1L DNM3 DNMBP DNMT1 DNMT3A DNMT3B DNTTIP2 DOCK4 DOCK5 DOCK7 DPF2 DPM1 DPYSL2 DSN1 DSP DST DTD1 DTL DUT DVL3 DYNC1I2 DYNC1LI1 DYNC1LI2 E2F6 E2F8 EAF1 EAPP EBAG9 EDC3 EDC4 EDF1 EEF1D EEF2 EEF2K EFHD2 EFTUD2 EHBP1 EHD2 EHMT2 EI24 EIF1AD EIF2A EIF2B4 EIF2B5 EIF3B EIF3C EIF3D EIF3F EIF3J EIF4A3 EIF4B EIF4E EIF4EBP1 EIF4EBP2 EIF4G1 EIF4G2 EIF4G3 EIF4H EIF5 EIF5B ELAC2 ELF4 ELL ELOA EMD EML1 EML3 EML4 EMSY ENPP1 ENSA EP300 EP400 EPB41L2 EPB41L3 EPHA2 EPN2 EPS15L1 EPS8 EPS8L2 ERC1 ERCC1 ERCC6 ERCC6L ERF ERMP1 ERRFI1 ESAM ESF1 ESYT2 ETV3 ETV6 EVI2B EVI5 EXOC1 F2R F2RL1 FAM110A FAM111A FAM133B FAM174C FAM53C FANCD2 FANCE FARP1 FBXO28 FBXW11 FCHO2 FEN1 FEZ2 FHAD1 FIP1L1 FKBP15 FKBP3 FKBP4 FLCN FLII FLNA FMNL1 FN1 FNBP1 FNBP1L FNBP4 FOSL1 FOSL2 FOXK1 FOXK2 FRMD6 FRMD8 FRYL FTH1 FTSJ3 FUS FXR1 FXR2 FYN FYRD1 FYTTD1 FZD6 FZR1 G3BP1 GABPA GAK GAPDH GAS2L1 GATAD2A GATAD2B GBF1 GCFC2 GDI2 GEMIN2 GIGYF1 GIGYF2 GIT1 GIT2 GLYR1 GMIP GNPTAB GOLGA4 GOLIM4 GORASP2 GPALPP1 GPATCH1 GPATCH2 GPATCH8 GPN1 GPRC5A GPRIN1 GPS1 GPSM3 GRAMD2B GRIPAP1 GRN GSE1 GTF2F1 GTF2F2 GTF2I GTF3C1 GTF3C2 GTF3C4 GTPBP1 GTPBP4 GTSE1 H1-10 H1-2 H1-4 H2AC20 H2AX H3C15 HABP4 HACD3 HAPSTR1 HAUS7 HCFC1 HDAC1 HDAC2 HDAC4 HDGF HDGFL2 HDLBP HEATR6 HECTD1 HELZ HEMGN HERC2 HEXIM1 HIRIP3 HIVEP1 HJURP HLA-A HMGA1 HMGA2 HNRNPA0 HNRNPA1 HNRNPA2B1 HNRNPA3 HNRNPAB HNRNPC HNRNPD HNRNPH1 HNRNPK HNRNPU HNRNPUL1 HP1BP3 HRH1 HSF1 HSP90AB1 HSPA8 HSPD1 HSPH1 HTATSF1 HUWE1 IBTK ICE1 IFI16 IFT46 IGF2BP3 IGF2R IL6ST ILF3 ILRUN INCENP INF2 INO80E INTS1 INTS10 INTS12 INTS3 IPO5 IQSEC1 IRF2BP1 IRF2BP2 IRF2BPL IRS1 IRS2 IRX4 ITCH ITGA3 ITPR3 ITPRID2 IWS1 JMJD1C JMY JPH1 JPT1 JRKL JUN JUNB JUND KAT6A KAT7 KATNB1 KCTD1 KDM1A KDM1B KDM2A KDM2B KDM3A KHSRP KIAA0586 KIAA0930 KIAA1143 KIAA1671 KIDINS220 KIF13A KIF13B KIF14 KIF15 KIF16B KIF18B KIF1C KIF23 KIF24 KIF2A KLC1 KLC2 KLF16 KLHDC4 KMT2A KMT2B KNOP1 KPNA2 KPNA4 KPNA5 KPNA6 KRI1 KRR1 KRT18 KTN1 L3MBTL3 LAMTOR1 LARP1 LARP1B LARP4 LARP4B LARP7 LASP1 LATS1 LBR LDB1 LEMD2 LEMD3 LEO1 LIG1 LIG3 LIMA1 LIMCH1 LIMD1 LIMK2 LIN37 LIN54 LMBRD2 LMNA LMNB1 LMNB2 LMO7 LPGAT1 LPIN2 LRBA LRCH3 LRP8 LRRC47 LRRFIP1 LRWD1 LSM11 LSM14A LSM14B LSR LUC7L LUC7L2 LUZP1 LYAR LYSMD2 LYST MACF1 MACIR MADD MAGI3 MAK16 MAP1B MAP1S MAP2K2 MAP2K4 MAP3K2 MAP3K20 MAP3K4 MAP4 MAP4K4 MAP7D1 MAP7D3 MAPK1 MAPK14 MAPK3 MAPKAP1 MARCHF7 MARCKS MARCKSL1 MARK2 MARK3 MATR3 MAVS MAX MB21D2 MBD1 MBD2 MBD3 MBP MCM2 MCM3 MCM4 MCRIP1 MCRS1 MDC1 MDN1 MECOM MED1 MED19 MED24 MEPCE METAP2 METTL14 MEX3D MFAP1 MFSD6 MGA MIA3 MICAL1 MICAL2 MICAL3 MID1 MIDEAS MIEF1 MIER1 MIER3 MIS18BP1 MKI67 MKRN2 MLLT1 MLLT3 MLXIP MMACHC MNX1 MORC2 MPHOSPH10 MPHOSPH6 MPHOSPH8 MPRIP MRE11 MREG MRPL1 MRPS16 MSH6 MTA2 MTCL1 MTCL2 MTMR4 MTOR MTX3 MUS81 MVB12A MVD MYBBP1A MYBPC3 MYC MYCBP2 MYH10 MYH9 MYO18A MYO1E MYO9B MYOF MZT2A NAA10 NAA38 NACA NANS NAP1L4 NASP NBAS NBPF14 NCAPD2 NCAPD3 NCAPG NCAPH NCAPH2 NCBP1 NCBP3 NCKAP5 NCOA5 NCOA7 NCOR1 NCOR2 NEDD4 NEDD4L NEK4 NELFE NEMF NES NEXN NFATC2 NFATC2IP NFIB NFIC NFX1 NGDN NHERF2 NIBAN2 NIFK NIPBL NKAP NKAPD1 NKTR NMD3 NMT1 NOC2L NOL12 NOL8 NOLC1 NOM1 NOMO1 NONO NOP2 NOP56 NOP58 NOP9 NOPCHAP1 NOSIP NPM1 NR2C2 NRDC NSD1 NSD2 NSD3 NSMCE3 NSMCE4A NSRP1 NUCKS1 NUCLEOLIN NUFIP2 NUMA1 NUMB NUP133 NUP153 NUP214 NUP35 NUP93 NUP98 OBI1 OCIAD2 OFD1 OGFR OPTN ORC2 OSBP OSBPL10 OSBPL3 OSBPL8 OSTF1 OSTM1 OTUD4 OTUD5 OTUD7B OXR1 OXSR1 PA2G4 PABIR1 PABIR2 PACS1 PACSIN3 PAK1 PAK2 PAK4 PALLD PALM2AKAP2 PAM PANK2 PAPOLA PAPOLG PARD3 PARD3B PARD6A PARG PARN PARVA PATL1 PAXBP1 PBRM1 PCBP1 PCF11 PCGF6 PCM1 PCNP PCNX3 PCYT1A PDAP1 PDCD11 PDCD4 PDCD5 PDCL PDCL3 PDE12 PDHA1 PDLIM2 PDLIM4 PDLIM5 PDS5A PDS5B PFKFB2 PGM1 PGM2L1 PGM3 PGRMC1 PHACTR4 PHAX PHC3 PHF10 PHF14 PHF2 PHF3 PHF6 PHF8 PHIP PHLDA2 PHLDB1 PHLDB2 PHRF1 PI4K2A PI4KB PIMREG PKD2 PKM PKMYT1 PKN2 PKP2 PKP4 PLCB2 PLCL2 PLEC PLEKHA1 PLEKHA3 PLEKHA5 PLEKHG3 PLK4 PML PNISR PNKP PNN PNPLA6 POGZ POLD3 POLR1A POLR1D POLR1F POLR1G POLR3C POLR3E POM121 POP5 PPA2 PPAN PPFIA1 PPFIBP1 PPHLN1 PPIG PPIL4 PPIP5K2 PPME1 PPP1R11 PPP1R12A PPP1R13L PPP1R14C PPP1R18 PPP1R2 PPP1R35 PPP1R3D PPP1R3E PPP1R7 PPP2R5C PPP2R5D PPP2R5E PPP6R1 PPP6R3 PPRC1 PRAG1 PRAP1 PRCC PRDM4 PRKAA1 PRKAB1 PRKAR1A PRKAR2A PRKAR2B PRKCD PRKD3 PRKDC PRMT3 PROSER2 PRP4K PRPF3 PRPF38A PRPF38B PRPF40A PRPSAP1 PRRC2A PRRC2B PRRC2C PSEN1 PSIP1 PSMA3 PSMD3 PTBP3 PTDSS1 PTGES3 PTOV1 PTPN12 PTPN14 PTPN2 PTPN21 PTS PUM2 PURB PUS1 PUS7 PVR PWP1 PXN QSER1 R3HDM1 R3HDM2 RAB11FIP5 RAB12 RAB8A RABEP1 RABGAP1 RABGEF1 RABL6 RACGAP1 RAD18 RAD23B RAD54B RAD54L2 RAF1 RAI1 RALBP1 RALGAPA1 RALGPS2 RALY RANBP1 RANBP2 RANBP3 RANBP9 RANGAP1 RAPGEF6 RAPH1 RASA3 RASAL2 RAVER1 RB1 RBBP6 RBL1 RBM10 RBM12 RBM12B RBM14 RBM15 RBM15B RBM17 RBM22 RBM25 RBM26 RBM3 RBM33 RBM34 RBM39 RBM5 RBM8A RBMS1 RBMX RBMX2 RBMXL1 RCOR1 RCOR3 RCSD1 RECQL5 REEP3 REEP4 RELL1 REPS1 RERE RETREG2 RETREG3 REV1 REXO1 REXO4 RFC1 RFFL RFTN1 RHBDD1 RHBDF2 RIC8A RIF1 RIMS2 RIN1 RIN2 RIOK1 RIPOR1 RLIG1 RNASEH1 RNF113A RNF14 RNF169 RNF214 RNPC3 RNPS1 ROCK2 RPAP1 RPGR RPL15 RPL22L1 RPL23A RPL31 RPL37 RPLP0 RPLP1 RPLP2 RPP25 RPP30 RPRD1A RPRD1B RPRD2 RPS26 RPS28 RPS29 RPS3A RPS6 RPS6KA3 RPS6KB1 RRAGC RRAS2 RRBP1 RRN3 RRP12 RRP1B RRP7A RRP8 RSF1 RSL1D1 RSRC2 RTN3 RTN4 RUNX1 RYBP S100A11 SAC3D1 SACK1D SAFB SAFB2 SAMD1 SAMD4A SAMHD1 SAP130 SAP30 SATB2 SCAF1 SCAF11 SCAMP2 SCARF1 SCARF2 SCML2 SCN5A SCRIB SEC16A SEC31A SEC61B SEC62 SEPTIN9 SERBP1 SETD1A SETD2 SF1 SF3A3 SF3B1 SF3B2 SFSWAP SGPP1 SGTA SH2D5 SH3BP5 SHB SHROOM2 SIK3 SIMC1 SIN3A SIPA1 SIPA1L1 SIPA1L3 SIRAL2 SIRT1 SLAIN2 SLBP SLC16A3 SLC20A1 SLC23A2 SLC38A1 SLC39A7 SLC4A1AP SLC4A2 SLC4A7 SLC7A6OS SLC9A1 SLC9A7 SLC9B2 SLK SLTM SLX4 SMARCA1 SMARCA4 SMARCA5 SMARCAD1 SMARCC1 SMARCC2 SMC1A SMC3 SMC4 SMC5 SMCHD1 SMG6 SMG9 SMIM13 SMN2 SMTN SNIP1 SNRK SNRNP200 SNRNP48 SNRNP70 SNTB1 SNTB2 SNUPN SNW1 SNX17 SON SP100 SP140 SPAG1 SPAG8 SPAG9 SPATA31E1 SPATS2L SPDL1 SPEN SPINDOC SPIRE1 SPRY4 SPTBN1 SQSTM1 SRC SRCAP SRF SRFBP1 SRGAP1 SRP19 SRP72 SRPK1 SRRM1 SRRM2 SRRT SRSF1 SRSF10 SRSF11 SRSF2 SRSF3 SRSF4 SRSF6 SRSF7 SRSF8 SRSF9 SSB SSR1 SSR3 SSRP1 STAG1 STARD10 STARD13 STAT3 STAU1 STIL STIM1 STIM2 STK10 STK11IP STK24 STK3 STK32C STK4 STMN1 STRAP STRN STRN4 STT3B STUB1 STX1A STX4 STX7 STXBP5 SUDS3 SUGP1 SUMO1 SUPT16H SUPT5H SUSD5 SUV39H2 SUZ12 SVIL SYAP1 SYDE1 SYMPK SYNE2 SYNM SYNPO SZRD1 TAB2 TACC1 TACC2 TACC3 TADA3 TAF15 TAF2 TALDO1 TANC2 TAOK1 TASOR TATDN2 TBC1D10A TBC1D10B TBC1D2 TBC1D23 TBC1D2B TBC1D4 TBC1D9B TCEA1 TCEA3 TCEAL3 TCF20 TCF25 TCOF1 TDRD3 TEX2 TFE3 TFPT TFRC TGFB1I1 TGOLN2 TGS1 THOC2 THOC5 THRAP3 THUMPD1 THYN1 TICRR TIMELESS TJAP1 TJP1 TJP2 TK1 TLE3 TLE5 TLK1 TMCC1 TMEM109 TMEM11 TMEM154 TMEM184B TMEM185B TMEM201 TMEM214 TMEM44 TMEM51 TMF1 TMPO TMX1 TMX2 TNFAIP3 TNFRSF10A TNIK TNIP1 TNNT2 TNRC18 TNS1 TNS3 TOE1 TOM1L1 TOMM34 TOMM70 TOP1 TOP2A TOP2B TOP3A TOPORS TOR1AIP1 TOR1AIP2 TOR4A TP53 TP53BP1 TP53I11 TPBG TPD52 TPD52L2 TPI1 TPR TPRN TPX2 TRA2A TRA2B TRAF2 TRERF1 TRIM24 TRIM28 TRIM33 TRIM44 TRIM56 TRIO TRIP10 TRIP12 TSLIG2 TSSC4 TTC28 TTYH3 TUBA1C TUBB6 TUSC1 TUT1 TVP23C TWF1 TXLNA TXNDC9 U2AF2 U2SURP UBAP2L UBE2E1 UBE2E2 UBE2E3 UBE2H UBE2O UBL7 UBR4 UBR5 UBTF UFL1 UHRF1 UHRF2 UIMC1 UNC13B UNC93B1 USO1 USP10 USP11 USP15 USP16 USP20 USP24 USP32 USP36 USP39 USP7 USP9X UTP14A UTP18 UTP20 UTP3 UTRN UVSSA VAMP3 VANGL2 VASH1 VCP VDAC1 VDAC2 VIL1 VIM VIPAS39 VIRMA VPS4A VPS4B VPS50 VPS51 VRK3 WAC WAPL WASL WBP4 WDHD1 WDR20 WDR3 WDR43 WDR44 WDR48 WDR55 WDR62 WDR74 WDR75 WEE1 WHAMM WIPF2 WIZ WNK1 WRAP53 WRNIP1 WTAP WWC2 WWP2 XPC XRCC1 XRN2 YAP1 YBX1 YBX3 YEATS2 YJU2 YLPM1 YPEL5 YTHDC1 YTHDC2 YWHAQ ZBTB7A ZC3H11A ZC3H13 ZC3H18 ZC3H4 ZC3H8 ZC3HAV1 ZC3HC1 ZCCHC2 ZCCHC8 ZCRB1 ZDHHC5 ZEB1 ZFAND3 ZFC3H1 ZFHX3 ZFP36L1 ZFR ZFY ZFYVE19 ZKSCAN2 ZKSCAN8 ZMYM4 ZMYND11 ZMYND8 ZNF106 ZNF175 ZNF185 ZNF215 ZNF280D ZNF318 ZNF367 ZNF544 ZNF592 ZNF609 ZNF622 ZNF638 ZNF655 ZNF687 ZNF800 ZNF830 ZRANB2 ZSWIM8 ZYX
Column: Table_3.XLSX-Phosphoproteomics-GENE
Caption: upregulated phosphosites (based on adj p value <0.05 and LOGFC >0.25) (Figure 3E and **Supplementary Table 3**)  Click here for additional data file

Paper: PMC7817781 (part 2 of 3)
